Gene lists read by software from the paper's tables and supplementary files (Rummagene). Names were converted to human gene symbols, whatever the organism studied; row order is not kept.

Genes (89): MAPK9, CCNB2, SMAD4, ARAF, MST1, CDC42, MAP2K1, MAPK8, JUN, MOS, BRAF, ELK1, GRB2, CCNE1, MAP2K3, PAK1, MAPK14, KSR1, MAPK12, CDK6, CDKN1B, HRAS, RB1, ATF2, GAPDH, MAX, CCNA2, RPL13A, COL1A1, MAP2K6, LAMTOR3, CDKN2A, PRDX6, CCNA1, CCNB1, NFATC4, MAPK1, EGFR, SFN, HSPA5, MAP2K4, CDKN2D, MAPK10, CCND3, DLK1, EGR1, MAPK11, HPRT1, MAPK6, CDKN1C, HSPB1, MAPK7, MEF2C, MAP2K5, RAF1, MYC, CDKN2B, TP53, CDKN2C, MAPKAPK3, E2F1, CREBBP, B2M, FOS, MAPK13, MAP3K3, MAPK8IP2, ETS1, ACTB, MAP3K2, MAP3K4, NRAS, CDK4, MKNK1, KRAS, MAP3K1, MAP2K7, RAC1, CCND1, CDKN1A, CHUK, CCND2, CREB1, MAP2K2, MAPKAPK2, MAP4K1, ETS2, CDK2, MAPK3
Column: srep22976-s1.xls-Sheet1-Unnamed_3
Caption: Supplementary Table S1

Paper: PMC4786823
